Source: Rummagene, which extracts columns of genes from supplementary tables. Genes are given as human symbols even where the study used another organism, and not in the table's order.

Genes (8): PPARA, PPARGC1B, FABP4, RPL37A, LPL, VDAC1, CD36, FABP5
Column: v1.xml-Table_1-Gene

Genes (15): FABP5, ATF3, CD36, LPL, LDLR, PPARG, FABP3, ACAT2, CPT2, ACAA2, FABP4, ACAT1, PPARGC1B, ACAA1, NR1H3
Column: v1.xml-Table_2-Gene

Genes (6): PPARGC1B, CD36, VDAC1, LPL, FABP5, FABP4
Column: v1.xml-Table_3-Gene

Genes (18): NDUFB6, ACO2, NDUFS1, SOD1, VDAC1, ACADM, VDAC3, SDHD, SDHC, NDUFS6, COX7B, NDUFAB1, COX5B, SDHB, ACOX1, ACO1, VDAC2, NDUFB5
Column: v1.xml-Table_4-Gene

Paper: PMC4432873
